Gene lists read by software from the paper's tables and supplementary files (Rummagene). Names were converted to human gene symbols, whatever the organism studied; row order is not kept.

Genes (972): CDH22 PPP2R5E ITPR1 VRK1 CDH12 PRR16 ONECUT2 SHOC1 OLFM3 DCLK2 SFMBT2 CHSY3 ZRANB3 ZFAND3 APBB2 DYM EYA1 CDH10 GAS2L3 OPRK1 ENOX1 CPEB3 GRIN2B FTO TBC1D5 CBL B3GAT2 HAS3 SCN7A ERC1 SLIT3 THSD4 NSMCE2 SPATA9 COL8A2 CHGA KCNS2 BTBD3 MCUR1 UACA SPTBN4 GRIP1 PTGR3 LDLR GALNT18 ST3GAL6 PCDH10 CDH8 SIL1 UBASH3B BRINP2 NETO1 HTR2C SH3BP4 NXPH1 TSPAN1 TGIF1 BAIAP3 DCAF10 CHST1 TMED9 FUT8 CNTLN FCHSD2 ARHGAP28 RAB29 SLC22A23 PIGL SMARCA2 PLXNA2 RNF175 NECAB1 TULP4 GNAL NPTX2 FRMD3 FRMD5 PDS5B ATG7 DPH6 RBMS1 MAML3 MCC DRD5 CUX2 GALNT17 CFAP299 GRID2 RERGL THRB LRRC4C KIF16B GABRG1 P3H2 SSH2 AKAP7 SCG2 NUDT3 CUX1 EPHA3 TPST1 KCNH8 RAD51AP2 GULP1 PLEKHA6 CDHR1 ASIC2 RDX WDR7 EXT1 BTBD9 PKNOX2 CDK14 DENND1A CNTNAP4 NTM ANTXR2 FBXL7 LHFPL2 PCDH17 GRIN3A PTCHD4 ARHGEF26 SDCCAG8 KIT MCHR2 CACNA2D3 NEK10 GABRA1 MAFF RIMS1 RND2 NEBL NGFR DIAPH3 SMIM8 VWCE ARID5B INPP4B CAMK1D RPH3A BICRAL ZNF385B METTL15 DAB2 BMPR1B EPHA8 PARM1 RGL1 NCOA1 TTC28 FOXN3 ENAH ZCCHC7 PDE4B JUN STXBP5L PRICKLE2 GAB2 NYAP2 SPDYA FAM13A ETS2 FRMPD4 PREX1 SYNE1 CAV1 TRANK1 ADORA1 DSE DENND5B ST6GALNAC5 TRAF3 SIK2 SGMS1 FEZF2 GPR173 PEX5L NPAS2 KCNQ3 UBAP2 PHLPP1 GAB1 ZNF804A FAM181B NUBPL COBL NELL1 CLEC16A DPP10 TMOD1 CEP126 KCNN2 FAM81A SLC8A1 COL24A1 MAPK4 MASP1 STK32A DENND2A KIRREL3 SEZ6L MAGI2 SH3RF3 SPATS2 LRFN5 NWD2 UBL3 LRRTM4 AOPEP NEGR1 RXFP1 SLC6A7 TMEM196 GTF2IRD1 ID2 CCDC57 MYO16 SMURF1 ALCAM PDSS2 DTNB GAD1 CACNA1D SNTG2 GPR158 RFX3 ACACA SGCD CACNA1C ABCB1 SFMBT1 ZHX2 SRGAP3 DLGAP2 PEG3 ITGB8 ZSWIM6 TENM4 GALNTL6 ST6GAL1 TBC1D22A PDYN SMCO4 KCNJ2 OSBP2 CACHD1 ESRRG C1orf21 SMG6 SMIM32 MFSD11 CHRNA7 KCNIP4 RAB3C KCNH7 SBF2 PACRG XYLT1 PRKCA RBP1 CCDC30 SETBP1 UCP2 GUCY1A1 PLCXD3 TMEM220 STAU2 PLXNA4 ITGA9 CNTNAP2 PCDH11X EHBP1 SAMD5 PAK5 ST8SIA1 DCC LGI2 RASGRF1 HDAC9 POU6F2 RGS9 BRINP1 CYTH3 CATSPER2 L3MBTL4 SERTM1 TTLL11 UPP2 MAP2K5 CDH20 ABLIM1 UBXN2A DSEL AGMO SNTG1 SGSM1 CCBE1 VWC2 MCU MAPK10 RGS7 WWOX ADGRV1 ZNF407 PCYOX1 RPTOR AKAP6 ULK4 PPP2R2B FBXL20 RELN ZSWIM5 SRRM3 ARAP2 STOX2 SLC7A14 TMEFF2 IQCJ-SCHIP1 ADGRB3 LRRTM3 DNAH14 FAM227B AHCYL2 RGS8 CSTPP1 KCNC2 PDZRN3 LINGO2 CAP2 LPP STAMBPL1 RALYL ERC2 TMEM163 KCNK2 CCN3 ZFHX4 HPSE2 DUSP5 THBS2 TAFA1 CPNE4 ASB3 COP1 IGDCC3 SAMD12 ZNF609 PCED1B GLIS3 FGF12 VPS53 CNR1 SH3D19 XKR6 GPC6 DNAJC21 GRIA4 PCSK6 KRT222 CHODL ADAM19 UMAD1 TENM2 FOSL2 SIPA1L2 ZMAT4 EXOC4 CDRT4 TLN2 CHST9 PTGS2 VSTM2A HLF ARHGAP24 UNC5D QTMAN GRIP2 TUBA4A OTUD7A ADARB2 PHACTR1 KIF26B MYT1L ELMO1 CACNG3 DGKI DEPDC1B CALN1 GAREM1 MAST4 TLR5 NPAS3 KLHL4 HS6ST2 FARS2 TTC7B TOM1L2 MOB3B AKAP19 FGFR2 TLCD4 ADGRL3 ITGA7 ITPR2 OSBPL1A UVRAG AMOT TNRC6B HLCS ZNF804B RORA RHOBTB3 BCL2L11 RAPGEF5 TAF15 GCNT4 CDKL1 KLHL1 CADM1 CADM2 CHST11 LHFPL6 TTC6 FAM241A TSHZ1 CORO2B SLC35E3 KLHL29 MCTP1 BABAM2 RNLS TAC3 BCKDHB ATF7IP2 TEAD1 IQCK FAM124A MEIS2 ATP2B4 ZCWPW2 PTPRG EFHD2 GPR179 CEP112 CTNNA2 NALCN FHOD3 TIAM1 BBX MEI4 ZFYVE9 HSPA12A COL4A4 ANKRD17 TBC1D8 PTPRB ZBTB16 SCN1A CRTAC1 SYP ANKS1A SEMA6A PDZRN4 CPNE8 NR4A2 TENM1 HDAC7 TNFRSF11A CD109 NHSL1 RABGAP1L CRACD PLEKHM3 SEMA6D COL14A1 IQCM COL25A1 CACNA2D2 RAD9A HECW1 EPHA4 MACROD2 PDE8A PLD5 DAB1 RCAN3 EPN2 BDNF AMPH CENPP TMEM275 PLCL1 RYBP KANK4 GRM1 PTN PROM1 KANTR EFCAB6 CEBPD SLC9A9 TTC7A INTS12 CPA6 CADPS2 SLC35D4 ARSB ZPLD1 MICU1 SGCG EDIL3 AVL9 ZBTB20 RORB CSMD2 PHLDA1 DPP6 DCLK3 DACH1 NKAIN3 LYPD1 GABRG2 PCSK2 SIK3 SHROOM3 TEX9 PRKN GABRB1 CLEC2L EIF4G3 PATL2 CA10 AKAP13 CSMD1 KCTD1 KCND2 NOS1AP NPNT NME7 MC4R MRTFA NRP1 NAALADL2 UST SERPINI1 FMN2 FBXO32 DCHS2 ENTREP2 SCFD2 NCALD MYRIP SYN3 TJP1 SIPA1L1 TRPC7 FAM184B CDKAL1 KCNMB2 ZNF827 ZNF148 CRPPA DLGAP1 TPBG PTCH2 MAP3K5 SLC1A3 RAB26 NUAK1 PLEKHG4B SPOP CDH4 HTR2A KREMEN1 MAL2 B2M KCNJ6 SUPT3H BBS9 TLL1 UBE2E2 ARL15 COL11A1 HACD3 CCNY FOXP1 PLSCR4 HSF2BP TRHDE CLDN1 GALNT9 MCAM NXPH4 RGS7BP WNT5B STK32B MKRN3 TRPC5 ADGRG2 ADK FOXO1 CLEC2D ADCY9 FSTL5 L3MBTL3 ARHGAP15 PID1 DGKH CWC27 SAMD3 SPECC1L DRD1 RIT2 TRIB2 CADPS UBE3D AHNAK2 ZNF608 TOX3 ANKRD30BL RUNX1T1 SPAG16 SULF2 CIDEA SLC17A7 HS3ST2 SDK1 HIVEP3 SLC27A6 MAP7 DNAH10 NGEF PTPRJ LDLRAD3 CRYM ZHX3 VWA5A GABRD USH2A KITLG MGLL STK3 LRRN1 KATNIP S100A10 HS3ST1 FGF14 RAPGEF4 TMEM117 DOCK3 ABLIM3 FBXL17 IL1RAPL2 POU3F2 TAF3 GFRA1 DMD PARD3B SLC39A11 IGFBP3 AFF2 MBNL2 NR6A1 DRC8 PRSS12 BCAS3 NHLH2 NGB NR3C2 CACNA1A SNCAIP CDH13 IL13RA2 RNF24 NKAIN1 TAMM41 TRIM5 PDE4D ST6GALNAC3 OTOR PHF21A PRLR WASF3 ZNF730 PDGFD NLGN4X PCDH19 NTNG1 SIPA1L3 CLVS1 CPNE6 GREB1L KCNQ5 WDPCP ANO3 DNAH7 NRG1 DERA MRAP2 RAVER2 BTRC PLCH1 FHIT VTI1A LTBP1 DAP PDE8B SHISA8 DOK6 SLCO5A1 ST8SIA3 GRIA1 SLC4A4 ILDR2 SLMAP DTNA ANO10 PLAUR PLCB1 ATXN1 AGBL1 FBXO28 BTNL9 SPATS2L PRKD1 PDE11A IGFBP5 PCDH11Y CSMD3 RAB3IP EPDR1 BCL6 MYB MCF2L2 NFE2L2 FGD4 CDKL5 PPP1R1B ATP8B1 TMEM215 STK40 KCTD16 SLCO3A1 PPFIA2 PHACTR4 ELAPOR1 SOX6 TDRD7 SORBS1 CHRM3 ELOVL2 EVI5 FAM193B OLFML2B RIN2 SLC35F4 NAV2 ELP4 ITGA4 SUFU SLC1A2 ALKAL2 LUZP2 LGALS3 DKK1 ARHGAP42 PCDH18 LAMA2 TET3 ANKFN1 RAB27A CNTN6 DOCK10 KCTD8 CTNNA3 PTPRM TCERG1L GPHN RASGEF1B EPHA6 CBLN2 DAW1 HS6ST3 TMEM178B ANKS1B KALRN PACS1 CCN2 LDAF1 PRKCE GSG1L CALD1 IL1RAPL1 CRB1 NREP PCDH9 PSD3 OMG FZD7 CNTN4 CCDC178 CDK19 CAMK2D FBN2 GABRB2 CRTC3 EFNA5 CYP26A1 XKR4 FANCC PCP4 KCNB2 GPC5 SLC18B1 TSPAN11 CCDC148 SYNPR NRIP1 ITM2A SPOCK2 CKAP4 UBE4B EMCN STXBP6 MYO1D MAOA SLC2A13 SASH1 VGF BANK1 ENPP5 KCNH1 SUGCT LGALS8 THSD7A SLIT2 RETREG1 CNTN5 CXXC5 FBXO16 KCNAB1 FAF1 LMO3 ATE1 GRM8 UNC13C COL21A1 SH3PXD2A GPR160 CA12 PARP16 CBLN4 TENM3 SSTR2 SDK2 SH3PXD2B DNAH11 NRXN3 TTLL5 PPP1R17 DRAXIN MEPE POU2F2 KLHL5 LDLRAD4 SLC17A5 TEX2 GRM7 PTPRT TMEM132D ANOS1 FMN1 PHACTR2 PIEZO2 CABP7 MGST1 H2AJ CCSER1 SUSD4 EPHA5 PDE3A ITGBL1 PALLD NDST3 GADL1 KIAA1328 BCL11B KSR2 NPR3 ACOXL NALF1 AGBL4 SGCZ MBD5 NCAM2 ABLIM2 ARHGAP18 PAM KCNK1 PMP22 SFRP2 HOMER1 PKHD1 FAM222B PHYHIPL SMYD3 SLC35G1 IFI44 DIAPH2 TMEM243 CLCN4 ERBB4 GRK3 CYB561 TOX TFDP2 MSI2 LRP1B RGS12 PLOD2 CLMP SULF1 PIK3R1 KHDRBS2 CEP15 PPCDC ZNRF3 IGSF11 C2CD2 BRINP3 TRIM9 CLSTN2 ANKRD29 PCCA LARGE1 NPFFR1 RGMA GMDS KAT2B TMED8 SHISA9 ELAVL2 DGKB SV2B FRMD4A MALRD1 MSRA SPMIP5 THSD7B RUNDC3B NRG3 SCMH1 MGAT4C SLC25A21 HAS2 TMCC1 ST3GAL5 TANGO6 KLHL8 NES FAM135B LDB2 GRIK2 SRGAP1 HUNK RARB PRKCB RCAN2 FGF13 OPHN1 EFR3B
Column: ADVS-13-e04191-s002.xls-Table_S4-Unnamed_1

Genes (300): VWC2L HTR2A PRICKLE2 TSPAN2 SLCO3A1 KLF5 SHC3 PLCB1 EPHA4 VWC2 ST8SIA1 CIT HSPA12A SORCS3 NEGR1 INSYN2B KCNQ3 CAMK1G PCDH9 ABCC1 NFIB PLCH1 CCNH OCA2 TAC1 KLF12 PCDH19 SYT17 ASTN2 JDP2 SIAH3 SAMD5 SEMA3A AP1S2 HIVEP1 GAS2L3 TRHDE HS2ST1 KCNH8 GRIA3 HLCS KCNT2 MAFB MEF2A PCDH17 ADRA1A BAZ2B NIPAL3 B3GLCT ICA1 CNNM1 CACNB4 LRFN5 PGBD5 ZEB1 C8orf34 KLHL29 FILIP1L CHD7 PAG1 BRINP1 THSD7A ST6GAL2 SLC24A3 KCNJ3 PRKCA CHRM3 LRRC8B COL25A1 KIAA0319L CRH PDZRN3 VIP DIXDC1 SPHKAP SEMA6A DCN MCC EPHA5 THRB GABBR2 HAPLN1 TSHZ3 HGF LRRTM3 SPATS2L PTPRM RXRA CDH10 SPARCL1 OXR1 PLXDC2 CALB2 PTGFR GAS7 POU2F1 DPP6 KITLG FGF14 RELN PAM SULF2 ZBTB16 PLPPR1 TMEFF2 TAC3 KIAA1217 CRHR2 GLIPR1 PCLO FAT1 RAPGEF4 SLIT2 PPP2R2B KCNJ6 CACNG8 ADD3 NLGN4X DLGAP2 NAV2 ITGA8 IL1RAPL1 CA12 PELI2 ASIC4 ITIH5 KCND3 TRPC6 PROX1 GABRA4 GALNTL6 HSPA4L RSPO2 SMOC1 SLITRK4 ELAVL2 SLC8A1 CCK LOXHD1 BRINP3 SLC2A11 SHISA6 TNFRSF19 RAB3C WLS NXPH1 NUAK1 ECI2 CACNA2D3 CACNG3 NTM MAN1A1 KCNAB1 TENM3 ST6GALNAC5 SOX6 ADARB2 ZNF536 RUNX1T1 PDE1A KIAA1958 NAALAD2 NELL1 EYA1 CABLES1 NXPH2 DPF3 FRRS1L DOCK10 PTPRE HTR3A RPRM COBL PCDH7 PLCB4 LHFPL3 ARHGEF28 FLRT3 GABRG3 RCAN2 RGS12 NCAM2 SLCO4C1 CACNB2 SEMA5B DNAJC5B PPP4R4 MEIS1 KCNC2 ABLIM1 SDK2 CDH3 PTPRT ADCY8 RGS6 HS3ST5 POSTN GRIN3A SASH1 ABCA12 PTCHD4 WNT16 CD55 AIG1 LRRC1 FGFR1 NABP1 NR3C2 BICC1 IGFBP3 CLDN1 CRIM1 HRH2 ANKRD12 MITF CEP126 TPBG PNOC PRICKLE1 ZNF704 SLC22A15 CRHBP NALCN CXXC4 RASGRF2 OSBPL10 KCND2 XKR4 FAM89A ARID1B GRIN2D B3GAT2 UTRN ST8SIA4 VCAN SEPTIN11 RCAN3 TIAM1 PTPRB C1R CACNA2D2 FRMD6 GRM5 TMEM132B PIP5K1B BCL6 GRIK1 NPR3 CAMK4 GABRA1 LIMCH1 PRKG1 KLHL5 CCND2 SLC36A1 CHST11 ST8SIA5 GRM1 CDH9 TRPM3 SCGN NMU CHRM2 EVA1C TANC1 NR2F2 SCN1A SV2C B4GALT6 ACADL GPC6 RIPOR2 ST8SIA3 BARD1 PAWR CDH8 EPB41L4A PIEZO2 TRIM9 ADRA1B CRTAC1 SPOCK3 ALCAM KCNJ2 SLAIN1 TBC1D5 GPD1 NETO1 SERPINB6 KCNMB2 WNT5A TNR GRIN2A RAB3IP TSPAN5 PDE3A IRAK3 ARHGAP12 SLC24A2 ABCD2
Column: ADVS-13-e04191-s002.xls-Table_S4-Unnamed_9

Paper: PMC12767050
